Paper: PMC6445215
Source: Rummagene, which extracts columns of genes from supplementary tables. Genes are given as human symbols even where the study used another organism, and not in the table's order.

Column: biores.2019.0001.nxml--Unnamed_0
Caption: the expression of two antigens was reduced after lentiviral transduction (CD44: 77.73%; CD73: 43.04%; **Table 1**)  Comparison of Surface Antigen Expression Before (Untreated Cells) and 3 Days After Electroporation (Treated Cells) with pEGFP-N1 or Nonsense Label DNA, After Selection (Treated Selected Cells) and After 14 Days of Cultivation (Treated Expanded Cells), as Well as After Lentiviral Transduction and Subsequent Cultivation (Treated Expanded Cells)Treated cellsCD44CD73CD90CD105CD31CD34CD45
Genes (6): CD34, CD44, NT5E, PECAM1, PTPRC, THY1
